Paper: PMC11954126
Source: Rummagene, which extracts columns of genes from supplementary tables. Genes are given as human symbols even where the study used another organism, and not in the table's order.

Column: mmc2.xlsx-anti_inflammatory-Genes
Genes (13): EBI3 IL10 IL11 IL12A IL13 IL18BP IL19 IL1RN IL36RN IL37 IL4 IL5 TGFB1

Column: mmc2.xlsx-EMT_related_genes-Genes
Genes (26): CXCL13 CXCL8 EFEMP2 EMP3 FN1 FOXP3 IL6 INHBA LAMC2 MMP3 MMP9 P4HA2 SERPINE1 SNAI1 SNAI2 SNAI3 SPP1 TCF3 TCF4 TGFBI TNC TWIST1 TWIST2 VIM ZEB1 ZEB2

Column: mmc2.xlsx-Pro_differentiation_related_gen-Genes
Genes (16): ABHD2 AMACR CD24 CDH17 CDX2 CEACAM6 EPHA2 FOS IVL KRT10 KRT13 KRT16 MSLN MYC TIMP1 VEGFA

Column: mmc2.xlsx-Pro_metastatic_related_genes-Genes
Genes (15): CTHRC1 CXCL12 CXCR4 ETS1 GFPT2 HOXB5 ITGB3 MGP MKRN1 MMP13 MMP2 MMP9 PLOD3 RAB11FIP1 STAT3

Column: mmc2.xlsx-Proliferation_related_genes-Genes
Genes (28): BST2 CCND1 CDH17 CDK6 CMTR1 DDX39B DEPDC1B DPY30 GSTP1 KIFC3 METTL3 MUC13 MUC3A RAB11FIP1 RRBP1 RUNX1 SLC26A9 SPINK1 STAT3 STIP1 STX2 TAGLN2 TIMP1 TOX3 TRIM6 WDR74 ZNF280A ZNF3

Column: mmc2.xlsx-Macrophage_polarization_phenoty-Macrophage_polarization_phenotype_correlation
Genes (9): CCL5 CCR7 CD40 CD86 HLA-DPA1 HLA-DPB1 IL18 IL1A IL1B

Column: mmc2.xlsx-Macrophage_polarization_phenoty-Unnamed_1
Genes (17): CCL13 CCL18 CCL20 CD163 CD209 CD276 CD68 CTSA CTSB CTSD FN1 LYVE1 MMP14 MMP19 MMP9 MRC1 MSR1
